Paper: PMC10570482
Source: Rummagene, which extracts columns of genes from supplementary tables. Genes are given as human symbols even where the study used another organism, and not in the table's order.

Column: BRB3-13-e3215.nxml--Gene
Caption: play a known role in growth and signaling pathways related to cell proliferation (Table **5**)  Genes linked to the biological process ontology of “response to lithium ion.”FASTPH2ADCY1IGFBP2CALRPPARGGSK‐3αNFATC3NFE2L2
Genes (8): ADCY1 CALR FAS IGFBP2 NFATC3 NFE2L2 PPARG TPH2
